Paper: PMC7782088
Gene lists read by software from the paper's tables and supplementary files (Rummagene). Names were converted to human gene symbols, whatever the organism studied; row order is not kept.

Column: MOL2-15-91-s001.xlsx-SupplTable_01_RankedGenes-Unnamed_2
Caption: identified to be differentially expressed in both cancer types (adjusted P < 0.05; Table **S1**)  Table S1. Summary of ranked genes identified by diagnosis comparing PC versus OC and tissue sampling site. Table S2. Differential Gene expression comparing PC versus OC in regards to diagnosis. Table S3. Differential Gene expression comparing sampling sites. Table S4. Descriptive statistics obtained from NGS, FISH/CISH and IHC in a cohort of serous adenocarcinomas of the fallopian tube, ovary, and peritoneum  Click here for additional data file
Genes (22): AQP1, EPYC, CD36, CXCL12, MEDAG, CCDC80, ISL1, ADH1B, LPL, PTGER3, SFRP2, ASPN, SVEP1, PLIN1, AOC3, OMD, FABP4, CRISPLD2, BCHE, SPATS2L, ADIPOQ, SEMA3D

Column: MOL2-15-91-s001.xlsx-SupplTable_02_Diagnosis-Supplementray_Table_2_Differential_gene_expression_comparing_PC_versus_OC_in_regards_to_diagnosis
Genes (665): KIF26B, FBLN1, DDX54, COL1A1, ANAPC7, RGS18, CRYAB, TRAF3IP3, TMEM242, TGFBI, CD247, OSR1, THSD4, SPATA33, VSIG4, SRPX, BNIP2, MCAT, CHSY3, SCG2, SVEP1, TREM2, LAT2, ENTPD1, C1orf162, STAP1, EMCN, STK17B, MLKL, RNASEL, MNDA, RASSF2, PHLDB2, GFPT2, CXCL14, IMMP1L, CD93, PLPP1, SYNE3, ADAMTSL1, CSTF3, SIGLEC1, RHOV, TNFSF13B, LHFPL6, ADAP2, HSD17B6, MPEG1, ERMP1, ATP2C2, IRF6, DAB2, MMP19, OLFML2B, SLC7A6, MYCT1, SETD4, ARHGAP15, COL11A1, ZNF418, RASGRP3, RGS4, CYTH4, MMP2, LPXN, LILRA2, WIPF3, ZFHX4, CRISPLD2, CYRIA, CYTIP, CYBRD1, ANGPTL2, SUSD4, WDR73, NLRC4, SLC35D3, TSPAN8, ITGA4, CCDC102B, MFAP4, IGF1, IGFL2, KLF6, ABCA6, CD36, MMP11, CD300C, SNRPF, EGLN1, RGS1, CD69, RCSD1, CCL11, IL10RA, DPEP2, NDUFB11, MRPS6, KDR, CD86, PECAM1, SH2D3C, PLXNC1, SLC16A7, FBXO21, TLR2, GLIPR1, SERINC1, ST3GAL5, MICAL1, GPR68, SLCO2B1, HSPB2, CLEC2B, RUNX1T1, SASH1, OLR1, MARK1, MS4A4A, LY9, SDCBP, CCN1, DSE, ZAP70, FOXL2, XK, HEG1, ASPN, ARHGAP30, CADPS, SPATS2L, PDLIM5, GPR34, EBF2, GALNT15, CFAP418, BMAL1, CSF2RB, SERPINF1, LPL, LMCD1, BHLHE22, P2RY10, RGS16, MSC, MSRB3, GRHPR, COL8A1, ZNF16, FCHO2, MN1, KLRG1, PHF8, THBS2, FAM241A, C1orf54, ARTN, TLR4, CAPG, PTPRC, HDHD3, QTRT1, ELN, MAFB, LEP, MOXD1, PMP22, APLNR, GMFG, CD1D, EMP3, ABL2, UNG, PIK3CD, CD248, ETS1, CD180, NBDY, C1orf115, SLC37A4, ZNF17, TNFAIP6, FABP4, IKZF1, AEBP1, TASL, ZNF839, ECM1, PDGFD, COL3A1, LST1, TGFB3, RERGL, PRPF19, TRAT1, COMMD4, ATP10D, ROBO4, ACTC1, TOX3, MSR1, HERC3, TFEB, RUFY2, LSP1, SAMSN1, AOAH, CCL19, DOCK2, CALCRL, POSTN, MS4A1, CXCL12, GPR183, FPR3, LUM, VIM, SELL, RHOH, PLXDC2, CCND3, VEGFC, HGF, LAIR1, SCML4, CCR5, NLRP3, CALD1, FZD3, WDFY4, PIK3CG, RAB31, LY86, TRABD2A, GPM6A, RNASE6, ELAPOR2, LMOD1, HDDC3, SELE, GLRX, DOCK11, BTK, GPR18, MYO1G, SULF1, PLPPR4, ADARB1, CTSK, METTL15, BCL11B, FNIP2, GEM, LGMN, ST6GAL2, GHR, PIK3R5, LDB2, FCMR, TBXAS1, RPL7, TGFBR1, ACKR1, CDK14, EVI2B, EDNRA, FLI1, TLR7, MAF, ISL1, SKAP2, CCL4, SLC12A8, EMB, SPARCL1, RASSF5, PTGFR, COL24A1, COL6A6, CSF1R, GPR155, HOXA5, ELK1, HECA, CRABP1, CLMP, HIGD1B, PROCR, NT5E, SEMA3D, CLEC14A, FOXN3, THBD, ELFN1, AGTR1, DCLK1, CYB5D2, LY96, ETV1, FCGR2C, PTGER3, AQP1, COMP, STEAP4, NUP62CL, RAB32, CNRIP1, CCR7, MAN2A1, ARHGAP24, FYB1, FAM78A, KCNAB2, SNAI2, MFSD1, GIMAP7, MXRA8, STX12, ZNF584, RIN2, SNRPA, ADAM33, AOC3, PDE2A, HSPA4L, COL10A1, SCRG1, ABCA1, SEMA5A, JAML, CALB2, EOMES, FBN1, SAMD3, FERMT2, LRP1, MYO1F, ADGRL4, OLFML3, TIMP4, CD37, GPNMB, ISM1, PAPPA, S1PR3, SH3BGRL, AXL, RGS5, ATP8B4, JPH2, VGLL3, TPSB2, BGN, STK4, PLS3, DACT3, CCDC80, ADGRF5, PLIN4, TAGAP, PLVAP, GPR171, TMEM119, P2RY8, CETP, LIPA, FMO2, CST7, CX3CR1, FN1, SRGN, CYP1B1, APOD, RAB8B, TIMD4, CH25H, TM6SF1, XYLT1, HEXB, MRPL49, OMD, ADORA3, BACH2, TKFC, SGTB, SEMA4B, PODN, CSF2RA, CAVIN1, CYBB, GAL3ST4, TIMP3, APBB1IP, SFRP4, SELPLG, ST8SIA4, TLR1, SH3D19, HLX, IFNGR1, NEXN, NLRC3, GUCY1A1, PIK3AP1, ZSWIM5, NAAA, SMPDL3A, GAB3, FCRL3, PXDC1, STAR, MRPL12, BIN2, FOLR2, SNX20, GLT8D2, ACTA2, STX7, TNFSF8, GPD1, ANTXR2, ZNF691, EGFL6, NTM, COL1A2, F13A1, TGFBR2, GIMAP8, COPZ2, FCGR2A, CD84, VCAM1, GATA4, SLC36A1, ASPA, COLEC12, SLIT3, ENPP1, MEDAG, TAGLN, COL16A1, TLR10, METTL25B, EED, SEC24D, TFEC, IRAG1, GJC1, BBS1, RIBC2, RBM10, CILP2, MEF2C, LGALS1, LHFPL2, NKX3-2, SLA, GAPT, RASA3, ACSL4, PHETA2, SH3PXD2A, TM2D3, LOXL1, PPEF1, CD8A, C3orf80, CILP, MAN1A1, KCTD20, SLC7A7, WIPF1, PTPRB, GLS2, CIDEA, DCN, ADH1B, ARID5A, ALPK2, LAPTM5, SFRP2, GNGT2, ADIPOQ, C1QTNF3, LRRC15, REEP6, PLAC9, PCSK6, ALDH1A3, SPARC, APOC1, CLEC7A, LSAMP, GPR176, INMT, JADE3, FGF7, INHBA, CCN2, ITGB5, SLAMF6, CXCR3, IL7R, PLXDC1, ARHGEF6, DIPK1A, CMKLR1, TCF12, SUGCT, CPA3, OGN, ZNF497, SHISAL1, CLIC2, HIC1, PTGES3, OLFML1, CD53, MARCKS, CCDC34, ERH, NCOR2, ZEB2, HAS1, MEIS3, ICOS, IRF8, IFFO1, SEPTIN11, PARP15, GIMAP6, ARX, PIEZO2, HNRNPA1, ECM2, NAT10, SASH3, DRC9, ZC3H12D, ITGBL1, PTGIS, MS4A7, PTGER4, TYROBP, GJB2, FHL5, ITK, ITM2A, KLRD1, FGD3, SP140, IL2RB, PLN, GNB4, RIT2, CCRL2, SH3PXD2B, ZNF776, EPB41L3, CRHBP, SELP, SLC9A9, PLIN1, ARHGAP9, PDLIM3, PDGFRB, KLF2, CD52, GRTP1, DIPK2B, C1QTNF6, CD28, RASGEF1B, DNAJB13, GIMAP1, CCL21, IKZF3, ACSL1, GZMK, AMBRA1, VCAN, BCL6B, AIF1, GIMAP4, EBF1, CACNA1C, SMIM3, CD163, LAMA4, PRKG1, NPL, ADAMTS2, ARHGAP28, SLC16A5, CCN4, COLEC11, GRAMD1B, FCGR2B, MS4A6A, EPYC, NUAK1, MARCHF1, C1orf35, C8orf33, SH2D1A, QKI, ITGAL, STARD8, ARHGDIB, S1PR1, PIK3R1, NIN, INPP5D, JCHAIN, TRIM28, PRRX1, SEMA3C, CMTM3, DLC1, PRDM2, TTC17, CD48, CFD, TSR2, GREM1, CCNO, EVI2A, GNG2, BCHE, NEDD4, STX11, ZCCHC24, ACSM5, CD3D, LOX, ADAMTS12, EDNRB, SPEF2, ARHGAP31, CD2, CD300A, LILRB1, FAP, CD14, FSTL1, PAMR1, COL5A2, GIMAP2, SERPINE1, EXOSC7, NCF4, C3AR1, ADAM12, FGF1, CORO1C, KCNE4, CYSLTR1, TDO2, NALF1, PEG3, IL16, GPR65, COL5A1, WBP1L, CIDEC

Column: MOL2-15-91-s001.xlsx-SupplTable_03_Origin-Supplementray_Table_3_Differential_Gene_expression_comparing_sampling_sites
Genes (2194): NRXN2, C20orf96, CD80, UACA, ITK, HES2, ZNF275, RGN, VPS13A, CFAP210, DNAH10, WIPF1, SASH3, LAMA4, GNB4, SAMD3, LRRC8C, CIMAP3, LY86, SNX20, CCR7, EFHB, FXN, WASHC5, SIX2, MMEL1, CCDC13, STX7, CD8A, ARX, CAMK1G, ABCA8, CCDC148, DYNLRB2, MPEG1, MPL, RPUSD2, KIF17, LY96, PNMT, RASSF2, PAPPA, GLRX, SH2D3C, DNAAF6, TMEM106A, PLN, NKD2, FANCC, TRAM2, FIZ1, PIEZO2, NKX3-2, CYB5R4, GNA11, SLC35D3, ISOC1, KBTBD8, ACSL4, C3orf80, KDM3B, NWD2, SLC37A4, INSR, ANKMY1, ACVR2B, TTC7A, COL11A1, GTF3C5, DNAI7, CCL4, EDNRB, C1QBP, SH3PXD2B, PTPMT1, SPATA9, CALB2, CAPN5, INPP5F, CD69, ADH1B, SHROOM2, LRRC73, CCR5, PRR22, PWWP3B, PTGER3, TIMM22, TEX9, IL7R, PPP1R26, P3H1, CCDC30, XK, NDUFB11, ALDH5A1, NOC4L, SGMS2, SURF6, JCHAIN, LAMC3, HIGD1B, GJC1, CHP2, CFAP95, KDELR3, ADRB2, ADAMTSL3, ZC3H12D, OCLN, CERCAM, PTPRC, TLR1, MCOLN2, PLEKHA6, PDZRN3, CSF2RB, ELK3, LSM11, USP21, TIGIT, F11, PDGFRA, TSEN34, S1PR1, TBC1D8B, SINHCAF, APBB2, CFAP126, HOXA4, IL10RA, PIK3R5, LAX1, FBLN2, CD84, PNMA3, BEX1, ASB8, CEP41, CALD1, ARHGAP28, DSE, CYP11A1, SLC6A1, LNPEP, ERI3, ADH1C, GJB1, DRC7, ENPP6, TTC12, GJD3, HIC1, LEP, MFNG, ROR2, DEPDC7, MNS1, MPV17L, TNC, CSTPP1, TRAPPC14, PTK2B, PHOX2B, C1QA, NOD1, DUSP9, SLFN11, RCSD1, TENT5A, FLYWCH2, CREB3L1, MTSS1, SSRP1, MCM3, CD96, GNG11, BACH2, B9D1, ST8SIA1, ILDR2, ODAD3, ZNF517, RTN1, DNAAF1, MSRB3, EFCC1, ATOH7, EDIL3, TRARG1, COL5A1, CIMIP2C, C1orf87, MORN3, ID1, METTL15, ETS1, TFEB, RAB9B, CERS2, GPD1, UBE2M, HOXA1, NCOR2, EMILIN1, VAV1, GREM1, NABP1, PDCD1LG2, PIH1D2, CCDC86, FAM181B, TNFSF11, WDFY2, CX3CR1, TFF3, APEX2, IQCF6, IQCK, PAG1, CYBB, BDNF, PDGFRL, ALDH1L2, PDLIM2, RARRES2, ACTL10, ABCB6, PRKG1, PHETA2, FGF7, PLOD2, STK40, APBB1IP, LONP1, MEIS3, MYO1G, GPR173, PCDH9, OSTM1, SSH2, EMP3, VASH2, UBXN11, USH1G, RPRD2, KIF27, TBX2, CLEC1A, DOC2B, ARRB1, HSPA9, KIF5C, PIERCE1, MNDA, CD3G, PTGFR, HEXB, GRP, YAP1, TGFBI, STK32A, ENPEP, SIRPG, POU2F1, UBXN10, TST, IGK, CDT1, EPOP, FEZ2, MEAF6, DCLK1, PLAC8, ATP10B, GUCY1A1, TRIL, TM4SF18, CHST11, FTL, IGSF6, FBXO32, MCAT, ATG4D, FAM3C, COL6A6, NIBAN3, RAP1GDS1, WDR49, PTGER4, STK33, SPATA4, MFAP4, FANK1, CD28, DYDC2, FGL2, F2R, NUAK1, RNF217, ZDHHC1, SASH1, TIGD6, LRRFIP1, DRC5, KIAA1958, ACTR3, TDRD5, IL2RB, HNF4G, ST6GAL2, SPEF2, ALKAL2, RFLNB, ANOS1, JPH2, STAR, DOCK4, FBXW9, RIT2, PPM1M, MTX2, FGR, TPM2, LOXL2, C1QTNF3, CFAP276, CLEC5A, SORD, VCAN, TNFSF4, PTPN22, KIAA0513, SUSD5, ZNF19, MS4A1, CCKBR, OXR1, JAM2, GSTP1, CD2, NTAN1, HS3ST3A1, TSSC4, ADRA2A, PAK4, SGTB, CD14, NALF2, SNX10, GRK5, BIN2, DGKA, GBP2, SCML4, FAM241A, FAM169A, PRKD1, PICK1, KIF26B, ARMH1, NEXN, STAP1, NIBAN1, KLF2, SPATA33, SEMA3C, LHFPL1, WEE1, CD83, STK17B, MFAP5, MARCHF1, CCDC102A, MAP6, ALDH3A1, HUWE1, ITGAV, ANKRD55, SDC1, RIPPLY3, CRYAB, LRRC3B, SH3PXD2A, FAM229A, SFRP4, NBL1, NLRP1, CTSS, ELK1, ANGPTL2, ZNF697, UNC5B, AQP1, TEKT2, OMD, RSU1, MARVELD1, TCEAL7, COL8A2, HECW2, PRICKLE2, LDB2, RNF26, ITGBL1, HHIP, TMEM47, TIMD4, SIGLEC11, TGFB1I1, SUGCT, KLRG1, TGFB3, ARNT2, IL18, SMPDL3A, CCDC34, WRAP53, SOX3, ARTN, SH3GL3, CFAP47, DOCK2, FOXL2, BMP4, SCUBE2, TMEM177, CATSPERG, ANKRD28, CD1D, LRRC56, CCDC126, RIBC1, DYNLT2B, HSPA6, SKIL, CADPS, SULF1, WBP1L, BATF, MRGPRF, LDLRAD4, TMEM116, PAPLN, SPATS2L, SCD, PRRX1, SWAP70, POLR3GL, TUBB2A, ARFIP2, CD300C, JADE3, LYPD6, ACTN1, CLBA1, MS4A6A, FOXO1, AGR3, GALNT1, CCM2, PPP1R14A, CEP126, ENPP1, KCNG1, ABCG1, GLIS2, ADIPOQ, CHRDL1, STC2, SCG2, CCDC40, NDUFA7, E2F7, RHOH, GPR27, EBF2, ISM1, CORO1C, TIMP4, CCDC39, TCP11L1, SLAMF6, NID2, ENTPD1, RNF139, KIRREL3, BCKDHB, FOLR2, NR3C1, PEG3, LEMD2, OGFRL1, CSF2RA, MGAT4A, FASLG, RECQL5, FSIP1, SFRP2, DDR2, CD247, HECA, FKBP4, TLR6, TRIM24, SFTPB, CTLA4, CYP2U1, PTCH1, DNAJC13, LAT, LZTS1, SIGLEC15, TMEM45B, ARSG, SUSD6, CYSTM1, HNMT, GPM6A, PMP22, DRC9, RNF25, ARL4C, CDK18, LHX2, PLXDC2, CD79B, PPP1R3C, LILRB4, SPOCK1, PEX10, SIRT3, KCTD20, REN, CFAP52, DLC1, LSAMP, XAB2, CEL, SLC4A3, RGS5, KCNAB2, NME5, SULT1C2, LRRC23, BHLHE22, LRRC4B, XYLT1, ARHGAP29, CAV1, GPC6, OLFML3, NCOA4, HAS2, RUNX2, ADH1A, ARSI, ARPC1B, BLNK, IRAG2, NALF1, CEBPA, PI4K2A, HCST, GFOD1, HS6ST1, CD180, RARRES1, BICC1, MOCOS, ZBBX, ZFHX2, COL24A1, P2RY8, LOXL4, ASCL1, SERPINA5, C1orf162, TRAT1, EPAS1, C16orf95, COL3A1, WSB1, ANKRD44, UBXN8, PLXDC1, UNC80, RUBCNL, RASAL2, P2RY10, CDKN2B, DHRS2, BSG, MYO3A, QRICH2, CYTIP, THYN1, DOCK8, NPPB, HOXA5, THY1, BTBD3, CCHCR1, NAAA, LMOD1, CCDC181, ITGB2, DNAAF4, BCAN, TLR2, ITGB5, KLHDC8A, FCRLA, PTGES3, AAAS, PROK1, LCK, GAB3, GADD45G, SACK1G, CD52, SPARCL1, SAMSN1, TRPV6, LGALS13, STK10, EFNA3, FBXL22, STX8, ZCCHC24, SNRK, TSPAN12, PRRT2, GPAM, LBH, CACNA1C, P2RY12, PKD2, CD4, MRO, ANKRD16, RAP2B, DOK3, AQP11, CXCR3, MEGF10, PTGIR, AKAP13, CCL19, EFNB1, HOATZ, CPE, ATL1, DENND5B, KIF12, ABCA6, PARG, TSSK6, CFAP57, PRXL2B, ENKD1, TMEM52B, LGMN, IFT27, RGS14, GNAZ, CDK9, NT5E, CORO2A, CADM1, CFAP46, TRIM28, CXCL14, GKAP1, TUBB6, GALE, FSTL1, IGLON5, CETP, CFAP157, UBQLNL, TPSB2, POLRMT, HINFP, DDIT4L, PRR32, SSBP3, ANKS6, ARHGAP9, SLC52A3, PLA2R1, GNG4, TMEM119, ENOX1, CFAP206, STAB1, SIGLEC7, AZI2, ACVR2A, H1-10, TTC23L, IGFBP1, TFEC, GPR18, DDX28, INPP4B, ATP2C2, ADAMTS7, TYW2, LPAR5, SIRPB2, L3HYPDH, ZFP64, STX12, VEGFC, TEKT1, CDK14, CYP26A1, PGAP2, ALDH1A3, ACVRL1, CORIN, EGR2, KLHL13, NARS2, NIN, ARHGAP15, AKR1C1, ITGAM, HIVEP3, CDK20, EHMT2, COL5A2, PDE4DIP, FCMR, PHF8, COLEC12, RASSF5, IRAK3, MTIF3, CAVIN1, PI15, POGLUT2, G0S2, CD37, RAB30, NTM, MRNIP, ANXA2, IGSF11, AKT3, FUT3, ATG9B, CCN4, STK4, WDR38, ADAM19, PLIN1, IFNGR1, KYAT1, TOX3, HLA-DPB1, THBS2, NCF4, COL1A1, MECOM, SFXN3, ACSL1, UNC5C, RASGEF1C, CYTH1, NOX4, TMEM86B, UBR2, DPYSL3, C1orf35, MS4A7, LRRC10B, TSNAXIP1, COBLL1, FGD2, MRPS6, SVEP1, TXNDC15, DNAH9, ADGRF5, GALNT10, SPHK1, PDE4B, DNHD1, MGP, TAFA2, GFRA1, RSPH1, TNFAIP6, SYNE3, SAMD15, SLAMF7, BEND7, FUZ, PTPN5, CLTRN, WFS1, SNRPD1, USP27X, RCAN1, ERICH3, POU2AF1, WDR31, EPSTI1, TCF21, CENPW, NAP1L4, ADARB1, GPR183, CASKIN1, ST3GAL5, MLKL, CFAP92, HCFC1, LMCD1, AEBP1, LGALS1, EOMES, HYDIN, TRAPPC10, ATP10D, CNN2, NPL, CAND2, ATP2C1, KIF6, CTSK, ZNF460, CFAP53, KLF9, FNIP2, NOMO2, ABI3BP, IKZF1, TMEM108, AGR2, TMEM200A, FCHO1, COL10A1, ARHGEF6, MAK, PALLD, EMCN, ENTREP1, PARVG, PTPRCAP, PTGR3, THAP10, RUSF1, RNFT1, TASL, ENTPD4, TMEM8B, TRIM68, LHFPL6, RSPH4A, ARMC12, LRP1, DLK1, PLA2G1B, NMUR2, MARVELD2, SHANK2, SF3A3, RNF19A, RAB38, CPM, CIMIP2B, C16orf54, C7orf57, HEG1, SLC9A9, CCL11, NPY1R, ANGPTL8, NXPE3, SRPX, RTP5, TRIM10, HTRA3, MAB21L2, OGN, FRRS1L, ZMYM3, SELL, TCEA2, ARID5A, SPEF1, TMEM232, P2RY14, KATNIP, GPX3, SLITRK4, BARX1, AK7, A2M, CAPN1, TWIST1, ALOX5, IFT56, GPR20, OLA1, STARD13, PRSS22, VSIG4, LCP1, PRSS23, QTRT1, GPR176, S100A10, CLCN2, WNT5A, METTL27, LYZ, FNDC1, TMEM167B, ARHGAP24, SRC, MS4A14, PHKA1, SPATA17, NALCN, ADAMTSL1, TMT1A, HCFC2, ZMYM4, AKR1C2, LHFPL2, CCDC71L, PLS3, FMN1, RUVBL2, CD58, PKIB, IL21R, HLX, LRCH1, IFFO1, LRRC34, PODN, C3AR1, PRPF19, PITPNC1, CDHR1, DCBLD1, ABCA1, FOXA2, VSIG10L, MXD3, MAN2B1, SIGLEC1, CHSY3, NR1H4, ICOS, CUL5, WIPF3, FBXL13, ZNF584, FKBP14, GATA4, MARCHF9, MEDAG, EAF2, ARHGAP30, CD93, COPZ2, ITGB6, FOXN3, MFAP2, DNAH2, FBN1, PELI1, TFAP4, CLEC7A, CLMP, LCP2, RFTN1, ZXDB, HLA-DPA1, DPYD, CSGALNACT2, VIT, IRAG1, C6orf15, ACKR1, TNFRSF17, ATRNL1, GIMAP2, KIR2DL3, PARP1, NNMT, FUT6, ST8SIA4, OSBPL10, EGFL6, CASS4, PTGDR, SLA2, MZB1, FBLN1, CCL21, NLRC4, DUSP26, KLHL23, ALPK2, NLRC3, GZMA, ZNF672, SPATA20, RASL11B, H2AX, DCHS2, NPHP1, ZMYND12, EFEMP1, KCNMA1, PLCXD3, EPHA10, PLEK, SH2D1A, FOXO6, TNIK, SNX29, FOXRED1, CILP2, GLB1L2, TLR4, NID1, SCAMP4, AXL, AHR, NLRP9, DOK2, OLFML1, LPXN, NFATC1, ASTN1, KLHL6, RIIAD1, CCN1, KLRD1, LRRC61, AMHR2, NRXN1, CD44, ITGAL, WNK2, MCTP1, ILF3, CHGA, SYTL2, CFAP251, HGF, IGFL2, VMP1, SHISA2, SLAMF1, KLHDC7A, KCNA1, ECM2, MEF2C, TMEM204, FERMT3, CIDEA, ZNF214, COL8A1, MYCBPAP, AMELX, MPST, ZNF736, DRD5, CACNA1H, LIMA1, PRDX6, CD27, NUDC, C1R, ACTG2, CH25H, KLHDC9, DIAPH3, PHLDB2, SPRY2, GLI3, CYP2B6, DLEC1, RASGRP3, TMEM231, SRGN, LTB, STK17A, BBS5, COQ7, SH2B3, NHSL1, PAK5, COL12A1, RASA3, SYNGAP1, IGF1, TIMP3, GAS1, ARL9, RAB42, ADAMTS8, BMPR2, FLI1, EMB, SNRPB, SLC35D1, GADD45B, TMEM258, ZNF446, ARHGDIB, ECEL1, REEP6, HSPB2, PLAU, CAMSAP3, EBF1, RAPH1, MS4A4A, BEX4, PLEKHO2, INPP5D, CSF1R, BANK1, CD48, TMEM201, ZC2HC1C, YWHAE, B4GALNT4, MED12, TUBA4A, FA2H, PCSK5, POMGNT2, SNRPA, ZNF777, CLEC2B, FZD5, GXYLT2, PRDM1, LRRC66, FGF1, RSPH9, VDR, ETV1, RECK, MMAB, RIBC2, CCDC102B, LAMB1, CBY1, MED13L, HCLS1, FTCD, ITGA5, HNRNPF, B4GALNT3, SLCO2B1, SLC20A1, HOXA3, TESC, ADAMTS12, THBS1, FOSL2, KLB, ZNF771, GJA5, LMNTD1, TUBB4B, SMKR1, MFSD1, SH3GLB1, NCF2, NRSN2, PGM5, CEP63, GDF15, AFF1, ST7L, IGSF8, SLC34A1, RGS17, SCGB3A1, OGFOD2, EBF4, HS3ST3B1, LIX1L, CFAP107, MAP3K2, ELF1, ZSWIM5, CCNO, FN1, NUP62CL, PECAM1, LAT2, PPM1H, PPP2R3C, YME1L1, FGFR4, FAM81B, DRC8, PKP2, SKAP2, JPH4, SLC36A1, ANTXR1, HMGA1, LRRN2, SLC31A2, TPPP3, PCOLCE, ZNF521, SMOC2, CFAP91, CACNA2D1, ZNF579, PTPRR, PDIA4, TSHZ1, ZKSCAN2, PPP3CA, PCDH18, SERPINE1, SRPK1, MANBA, GBP1, NKG7, CD163, SLC52A1, KIAA0319L, ANGPT1, EPYC, ALLC, SIMC1, TTC29, B3GNT9, RAPGEFL1, THEMIS, OSR1, P4HA3, RASGRP1, NCAPD3, KDR, F13A1, TPSAB1, TCL1A, TRIM58, SLC13A5, CFAP61, ACAP1, RASAL3, PIK3CD, SH3BP2, B9D2, FPR3, DNAH12, NONO, ITGAX, CCDC68, SEC23A, TEKT3, BAMBI, LHX1, GLIPR1, ADGRL4, LPL, RSPO3, CNN1, MOXD1, STX3, AAK1, MSI1, MARCHF3, TDO2, PRDM2, TSPAN8, SLC25A22, TRRAP, IKZF3, MAP7D3, PXK, CFAP221, C6orf120, TAOK3, UBE2QL1, NECAB3, EVI2B, ST3GAL4, TASOR, ETV4, FAS, CACHD1, CFAP299, CAPN12, ODAD1, METTL25B, CSMD2, CFAP68, PARS2, OLFML2B, CACNA1E, MICAL2, SIRPA, PLPPR4, C11orf16, COL16A1, TSPAN6, LILRA2, JAZF1, MEIG1, C1orf54, VGLL3, CIDEC, GPR171, AOAH, PYHIN1, CACNA1F, MTTP, LTBP2, PTPRU, CA11, C17orf100, MAFB, ZCCHC12, TRIM15, FCRL3, SELP, MCUR1, C1QTNF7, GASK1B, BNC2, TBC1D30, CFAP74, RIN3, GATM, ABHD15, DPEP2, GLYR1, SEMA4G, CBX2, SULT1C4, CBX8, ADAMTS16, KCTD10, HROB, IRF6, SYNC, ZNF653, RGS13, PHF11, STXBP5, SPA17, CCRL2, CYS1, HLA-DRA, SLC30A4, CDR2, CAPG, SLIT3, COX6B2, NHERF2, MYEF2, DNAJB4, EVI2A, CD320, FCGR2C, RHOQ, RASSF4, NETO1, PTPRH, TMEM40, TMEM37, CD53, KCTD6, SPACA9, CD1C, ANKRD54, VWA3B, MSC, IQUB, PPOX, EIF5A2, C9orf152, GGTA1, MYOCD, FGD1, CLXN, TMEM65, DDX60L, PRF1, PDGFD, FGD3, SH3BGRL, AMBRA1, PRCC, RTN4, NXF3, PLVAP, LENG9, CLIC2, DACT1, H1-8, GEM, SLC25A45, MKS1, MRPL55, ELFN1, GRTP1, TKFC, THSD7B, BEST4, DOCK6, ITM2C, PPARG, CARD6, FGF4, IL18RAP, DCN, PMEPA1, ITM2A, CEMIP, KATNB1, ODAD2, GFPT2, NLRP3, DIO2, SLC7A7, ATAD3A, ELAPOR2, SVIP, GIMAP4, HYCC1, ZBTB44, SFT2D3, RGS2, MSR1, PDE4D, ACTR1B, CXCL13, IFT46, TIPE2, MATN3, SHMT2, HCK, DOCK10, GPR68, HS2ST1, PDPN, RGCC, ETFDH, GNPTAB, GJB2, VSX1, ACBD6, ALDH2, CD300LF, MYH9, TNFAIP3, SERINC1, LUM, HYAL3, MTMR9, FH, SLFN13, BCHE, DRC4, TNFRSF1B, GPR39, PTPRE, TTLL9, CAVIN3, SLC66A3, GNB5, GNA14, ATP6V1B2, DST, C1QB, PDE10A, FDXR, CRYBG2, RAB31, PAX2, DNAH7, CTHRC1, FZD1, FBXO36, RASSF7, IFT54, DAB2, MAOB, HSP90AB1, MAP4K4, RGS1, CALHM5, CCR6, TMEM52, BCL2A1, CRLF3, FBXO21, GALNT12, C6orf118, APOBR, GNG2, SF3B4, PDGFRB, SEC24D, VLDLR, GPRC5C, NOX1, GIMAP7, RAC2, ZFP3, DBNDD1, CKAP5, PTPRD, STEAP1, HSDL2, STPG1, TNFSF13B, EFCAB12, IGSF22, PIK3AP1, UBASH3A, PCCA, CD5, RSPH14, ITGA11, LIPA, MYLK, ZNF516, CHAC1, SAMD4A, KDM4D, SLIT2, PELP1, RANBP10, IQCF5, ZMYND10, RBMS3, GRAMD1B, DNAH11, TM6SF1, KHDC1, VAC14, TMEM190, LACC1, SYT13, HRH1, SETD7, KIAA0753, TLR8, SLC41A3, CIMIP1, LPAR1, HOXA2, CDH13, DXO, GIMAP1, ROBO4, SDS, BLK, ZIM2, DOCK11, CYSLTR1, KERA, IFT38, TBC1D1, CBLN4, HSPB7, MMP19, INHBA, PLPP4, SEMA3D, EEF2KMT, BMAL1, RMDN2, HYOU1, KHSRP, TNFSF8, ITGA4, SFPQ, ACTA2, FRS3, ABCC4, PRMT8, ZEB2, CCL5, KIAA1549, RGS7BP, SUPV3L1, CASP1, KCNIP1, RUNX1T1, FST, ISL1, DNASE1L3, CCR1, AOC3, ARHGAP31, ZNF484, LFNG, SCRG1, ATP10A, TMEM53, ASPA, ABCC9, MRPS26, ACSM1, MIA2, TENM3, ZNF396, PLCD4, GIMAP6, COMP, AGTR1, NEDD4, ZNF497, CRISPLD2, MARCHF10, ARL11, GSTA3, TRAPPC6B, RSAD2, PCARE, ATXN2, SPICE1, MMP13, CD248, PROCR, TEX10, FRZB, TMEM41B, IRF8, DTX1, CFAP45, OTULINL, CYGB, C1orf115, PCSK6, FERMT2, VWA3A, LILRB1, GPR65, RAVER1, FIBIN, TAGAP, RPGR, MAL, DRC1, LRRC15, TREM2, SLC12A8, FBXO15, BGN, ARSB, WDR93, TMC8, CFAP90, MANEAL, CDX4, CFAP100, GAL3ST4, DNAL4, ZNF440, ADAMDEC1, PDLIM3, ADAMTS2, CFAP263, LILRB2, LRRN4CL, C5orf46, ERC2, MYO1B, FDCSP, INMT, PDE1A, SNX9, ZNF618, WNT2B, TYRO3, SEMA5A, SEMA4B, TBXAS1, TCF4, PIK3IP1, CD300A, SAXO2, RCN3, MID1IP1, CA8, ZNF385C, COL5A3, AIM2, SMCO4, ROR1, ADAM23, ZNF469, PRR29, STAT4, QPRT, CILP, FYB1, DNAH6, RGS18, GPNMB, HAVCR2, SYN1, YDJC, TMIE, C1QTNF4, KMO, PCOLCE2, TMEM273, CPVL, LAIR1, TNFAIP8, RUFY2, GPR34, AIRIM, DDB1, CLCN5, PRKCB, TGFBR1, PAK1, WDR74, LY9, HTRA4, SH3D19, ERAP1, BACH1, LYPD6B, MYO1F, BMPR1B, C11orf97, SORBS1, PRSS35, SORCS2, CD99, UGP2, CFAP119, ISYNA1, STK24, IKBIP, SORL1, LXN, PPIL6, PLPP1, OLR1, PCBD1, DRC12, CFAP43, CYBRD1, FCER1G, CA2, MDK, NAB2, LRRC36, RAB32, CPXM2, LDLRAD3, ICA1L, CSNK2B, ZAP70, PRICKLE1, WFDC1, SLC9A5, PLXNC1, KCNQ4, IL12RB1, SIGLEC16, PYCR2, ACKR3, MYO5A, SLC38A11, USP15, ODAD4, SHOC1, ZNF202, CALML4, CD3D, ERLN, ADIPOR1, RIN2, RNF125, CALHM6, SLC16A7, AIF1, CYRIA, MSI2, RND2, KLRC3, APLP1, FKBP5, TYROBP, NOXA1, NAT10, ACSM5, SPATA18, CLEC10A, MORN5, FAM241B, WDR72, SLAMF8, CHN2, CDKL3, CARD8, TGFB1, ENKUR, HSD17B6, FOXP1, HFE, MILR1, PIK3CG, TLR7, REL, BCL2L11, SAFB, MMP2, BMP2K, KEAP1, SDCBP, SEPTIN11, PTPN3, CLEC2D, RNF187, OSR2, CCDC80, MAF, COL2A1, EDN3, GZMK, MMP11, ATP8B4, FMO2, TMTC4, CAMK2D, TBC1D12, DNALI1, H2AC18, MRPL4, STOX1, GNGT2, TNFRSF11A, LAPTM5, CD72, NSG1, C1S, ALPL, PGR, PVRIG, CHID1, GJA1, CEP131, SPMIP6, KCNE4, CCDC24, WDFY4, NAIP, CCL1, PDLIM5, LST1, NAGK, ASPN, MXRA5, ITSN1, SAMD9L, RELL1, MDFIC, B3GNT7, TLL1, COLEC11, ARMC3, THBD, LRTOMT, RNASEL, KCNN3, ZNF408, RGS16, SPAG8, MBNL1, RPRM, SCARF2, AK8, DNAAF3, TMEM156, MYCT1, PNCK, CD86, GAS7, NCKAP1L, CETN2, PLCH1, SGF29, CD33, C16orf46, MITF, DMTN, MMP15, MOCS3, KCNJ8, TMED1, RNF130, CLDN11, PRR18, FCGR3B, ACSM3, CFAP300, ANTXR2, MAN2A1, C1QTNF6, ELN, DRC3, COL1A2, PPP1R18, MATCAP2, ABCG2, HVCN1, ECM1, PEAK1, FAP, PLAC9, RHOV, TRIB3, SGK1, PLIN4, TRAF3IP3, ELL2, SDK2, TMEM158, MEX3C, NFRKB, PPP1R1B, SLA, FABP4, FMNL1, ADAP2, DNAI1, BEND6, DRC2, IL2RG, INTS3, CORO1A, PTGIS, BATF3, RBP1, FCGR2B, RHBDD2, CCN2, VASH1, STT3A, MRAP2, GPRIN3, CMKLR1, CCDC88A, SELPLG, ARL6IP5, LSP1, GOPC, TGFBR2, CDH11, IPO13, TRABD2A, NPNT, FHL5, SIGLEC10, PIEZO1, TBC1D2B, BCL11B, PGBD5, SLC4A4, RNF13, LAIR2, GAPT, BOD1, TNMD, PIERCE2, ISL2, PIK3R1, CFAP99, FCGR2A, LYL1, MYBBP1A, ZGLP1, SERPINF1, MN1, DCPS, CSTF3, ANKEF1, VANGL2, CST7, LPAR6, STEAP4, C10orf90, UFSP2, TMEM254, EHD2, ZNF580, PLSCR4, FSD1L, CTNNAL1, TTYH1, STOM, PARP15, PPEF1, APOC1, BCAS4, ZFP2, MAPK15, SACK1E, MAP3K19, CYTH3, CYB561D1, QKI, WNK3, RB1, VAMP5, TPM1, ERGIC1, SPATA6, CDK15, ZNF282, PHLDB1, LIN7C, MCUB, KIF9, CARD16, GPR137B, DACT3, DNAJC14, COL6A3, PLEKHO1, BAZ1A, LRRC46, NAV3, NAV1, PLIN2, HTR2B, MDH1B, ING1, VSTM4, CIMIP6, SMIM3, CDH1, MARCKS, GMFG, CYTH4, VXN, FRMD6, POSTN, EPB41L3, DIPK1A, OR2F1, MAN1A1, IRF4, P2RY13, FAM78A, GZMH, SMS, FJX1, F12, PCSK4, MUC5B, IL18R1, EDNRA, PXDC1, OSCP1, ARHGAP45, CCR2, VCAM1, ALOX5AP, ADORA3, SMARCD1, ASAP3, NAXE, MXRA8, LRCH3, EOGT, SNAI2, TAGLN, LIPE, SPARC, ZNF837, GALNT5, STX11, LOXL1, RBBP7, PHF6, CXCL12, CXCL9, IL16, PPP3CC, MSH6, RAB36, CFD, CYP1B1, SELE, ZNHIT2, CD36, TRIM22, EFHC2, APLNR, ADGRE2, POU2AF3, MICAL1, DDX25, TCERG1L, GLT8D2, TLR10, CHN1, DSC3, FAM177A1, AVPR1A, NEGR1, NTN5, RAB11B, TRMT9B, ETNK2, ATP5MC3, SLC27A6, VIM, USP10, ID3, INHA, PCDH7, PDK4, SLC27A2, ARHGEF16, HS6ST2, ASAH1, LOX, RAMP3, CNRIP1, MEOX2, TNNT1, CXCR6, RAB7B, TMEM209, TCF12, DPT, FPR1, CLDN16, DENND1C, DRC10, CBX4, APOE, CCDC183, SLC2A3, TSPAN3, GALNT15, GIMAP8, VOPP1, ADAM12, RNASE6, JAML, NLRC5, LRRC17, CAPSL, SAFB2, CLEC4A, ABL2, SP140, USP51, SLC46A3, CMTM3, CFAP184, PFKM, GHR, PAMR1, DPYS, CD3E, PIDD1, CPA3, DIRAS3, CYRIB, FARSA, ZFHX4, RGS4, P2RX5, FOXJ1, MAGED2, TMEM131L, BTK, NINJ2, PRRC2A
